Paper: PMC7953425
Gene lists read by software from the paper's tables and supplementary files (Rummagene). Names were converted to human gene symbols, whatever the organism studied; row order is not kept.

Column: v1.xml-Table_1-Gene_Name
Genes (34): COL6A5, TYK2, TOR1AIP1, OR5B17, OR10H4, METTL13, PMFBP1, PSMD13, FRRS1, TMEM171, OR5B2, OR5D18, SLC30A8, C8A, SYNE3, ALDH5A1, PRUNE2, TEAD1, AMER2, TERB1, ECM1, CHRNA9, NT5DC1, SEBOX, SLC14A2, BEST3, PHTF2, FAM107A, HSD17B4, CWC22, NLRP1, ALG6, TTC29, NIPSNAP3A
